Source: Rummagene, which extracts columns of genes from supplementary tables. Genes are given as human symbols even where the study used another organism, and not in the table's order.

Genes (7): F5, F2, F9, F8, F7, ATP5PF, F3
Column: pathogens-12-00501.nxml--Formulations
Caption: L. plantarum against pathogenic bacteria is mainly considered by the interaction between the two. **Table 4**  Honey and L. plantarum formulations and their antimicrobial activityF0F1F2F3F4F5F6F7F8F9

Paper: PMC10053434
